Paper: PMC5550424 (part 5 of 14)
Gene lists read by software from the paper's tables and supplementary files (Rummagene). Names were converted to human gene symbols, whatever the organism studied; row order is not kept.

Column: 41467_2017_212_MOESM4_ESM.xlsx-Hematlas-Genesets-Unnamed_130
Caption: to compute the associations of each ncRNA with over 6000 gene sets18 (Supplementary Data **3**)  Supplementary Data 3
Genes (67): ARRDC4, ASPRV1, ATXN1, AURKB, CD99, CITED2, CMKLR1, COL5A3, CYTIP, DMD, DOCK9, DYNLT2, EBF3, EIF5A, EMILIN2, ERG, FABP5, FAM20C, FSTL1, GPRASP2, GUSB, GYPB, HDGFL3, IGF2R, IP6K1, KIF6, LILRB3, LIMS3, MCOLN3, MLH3, MSLN, NAP1L3, OAF, OSBPL10, PAX2, PCK2, PDE2A, PDLIM5, PKNOX2, POLE, POLQ, PPP3CC, PROCR, PSTPIP1, PTTG1, PUDP, PVR, QKI, RTN4R, SATB2, SCMH1, SCML2, SFTPD, SLC15A3, SLC30A5, SLC5A6, SLC71A1, SORD, SRRT, STARD13, SYTL4, TJP1, TSHR, U2AF1, UBTD1, VAV3, ZFTA

Column: 41467_2017_212_MOESM4_ESM.xlsx-Hematlas-Genesets-Unnamed_131
Caption: to compute the associations of each ncRNA with over 6000 gene sets18 (Supplementary Data **3**)  Supplementary Data 3
Genes (67): CCDC85C, CCR2, CD244, CD86, CHRM3, CLEC4E, CMTM8, COL8A1, CTIF, E2F2, ELP1, ERMP1, EVL, FLI1, FLT3, FUBP3, GADD45G, GALNT18, GLRX2, GLYCTK, GOLGA7, GRP, GUCY1A1, HOXB3, ITGB2, KIT, KLF10, KLF4, KLK12, MACROD1, MAP1LC3A, MECOM, MOB1A, MYCT1, NACC2, NALF2, NDRG3, NR3C1, OASL, OSBPL3, PACSIN3, PCNP, PHF21B, PHKA2, PHTF2, PLAG1, PLPP7, POLR3K, PRMT8, PTPN22, RAB38, RANBP2, RGS19, RPS21, SLCO1C1, SLCO4C1, SMAD1, SPI1, TIMP2, TM4SF1, TMEM108, TRADD, TRPV5, TSSK2, TTC39B, UBB, WARS1

Column: 41467_2017_212_MOESM4_ESM.xlsx-Hematlas-Genesets-Unnamed_132
Caption: to compute the associations of each ncRNA with over 6000 gene sets18 (Supplementary Data **3**)  Supplementary Data 3
Genes (59): ADPRH, ARG1, ARPP21, CAMKK2, CCL24, CD247, CD44, CD63, CEACAM3, CHAC2, CNIH3, CORO6, COTL1, CTSH, CTTN, DHRS3, DRAM2, DUOXA2, EFHD1, ERO1B, ETS1, FRMD1, FXR1, FYB1, H1-0, HAS2, IL21R, ILF3, JAML, KCTD3, LGI4, LILRB4, MEIS1, METRNL, MOB4, MT1A, NAP1L3, OVOL2, PCP4, PCP4L1, PIK3R1, PLA2G7, PREX1, PROCR, REG3A, RPS19, RUNX2, SGK1, SIPA1L3, SLC2A6, SLC6A13, SNX2, TBX5, TNFRSF14, TUBA8, TXN, UCHL1, ZNF616, ZNF813

Column: 41467_2017_212_MOESM4_ESM.xlsx-Hematlas-Genesets-Unnamed_133
Caption: to compute the associations of each ncRNA with over 6000 gene sets18 (Supplementary Data **3**)  Supplementary Data 3
Genes (59): ADM, AIM2, CAMK4, CCDC38, CD44, CENPA, CIDEB, CLCN3, CLEC1B, CNNM2, CORO2A, CYTIP, DCUN1D1, DRC12, EFNA5, ENTPD1, ESM1, FYB1, GAS2L1, GNAQ, HNRNPA1, HS6ST1, IL18, IMP4, KAZALD1, KLF4, KLHL3, KRT32, LCN2, LDLRAD4, MGAM, MMP17, MORC4, NAP1L3, NRCAM, OR2B11, OVOL1, PDE5A, PDGFC, PDGFRB, PKM, PLD1, PRPF40A, PSD4, RASGRP3, RUFY1, SCML1, SERPINB8, SLC7A8, SNTN, SOX18, SOX9, SRSF10, STOX2, SUN3, TACR1, TNFSF4, TREML1, YIPF4

Column: 41467_2017_212_MOESM4_ESM.xlsx-Hematlas-Genesets-Unnamed_134
Caption: to compute the associations of each ncRNA with over 6000 gene sets18 (Supplementary Data **3**)  Supplementary Data 3
Genes (63): ALDH1A1, ANO9, ARRDC2, BCL2A1, BHLHE23, BNIP3L, C2CD5, CD33, CEP135, CLEC11A, CLEC6A, COBLL1, CSF1, CYSTM1, DAB2, DAPP1, EFNB2, ESRP1, GALNT5, GHRL, GSTA4, H2AC12, HYOU1, IL6ST, INCENP, KCNA5, KRT1, LMO4, MMP7, MST1, MT1F, MUC5AC, NCEH1, NEIL3, NFKBIL1, NXT2, OAS2, ORC5, OSTM1, PAIP1, PARD3, PDGFRB, PGAP1, PLA2G15, PRLHR, REEP1, SLAMF6, SLPI, SMS, SOX3, SWAP70, TMEM106B, TMEM184C, TRABD2A, TTYH1, TUBA8, TWIST1, UMODL1, USP46, ZCCHC2, ZNF358, ZNF589, ZNF91

Column: 41467_2017_212_MOESM4_ESM.xlsx-Hematlas-Genesets-Unnamed_135
Caption: to compute the associations of each ncRNA with over 6000 gene sets18 (Supplementary Data **3**)  Supplementary Data 3
Genes (66): ACAA2, ALOX15, ANXA5, ARHGAP29, ARL4C, ARMCX1, ATP6V1B2, CADM1, CCDC68, CCND3, CD300LF, CD36, CKAP4, CNRIP1, COL16A1, CSF2RB, DIO3, EGR2, EML6, ERLIN2, EVI2B, F2RL1, FABP4, FBLN1, FYTTD1, GPR161, IL6R, IL7R, IPMK, JAK3, KRTAP1-5, LAYN, LOXL4, LRATD2, LY86, MAN1C1, MPEG1, MS4A4A, MTF2, OR52K2, OSMR, OSR2, PCDHGC5, PFN2, PLAGL2, POGLUT3, PPBP, PREP, PRKAB2, PRRG3, PRRT3, RAB6B, RORA, RSPO2, SLC11A1, SMR3B, SOD2, SOWAHD, SQOR, SS18, SSX2IP, STRBP, UBE2C, UBTD2, VCAN, VEGFA

Column: 41467_2017_212_MOESM4_ESM.xlsx-Hematlas-Genesets-Unnamed_136
Caption: to compute the associations of each ncRNA with over 6000 gene sets18 (Supplementary Data **3**)  Supplementary Data 3
Genes (64): AFAP1, AK4, ANKFY1, ATP6V1C1, B3GNT8, C1R, CD164, CLDN11, CLEC1A, CLEC3B, CMTM3, CNDP2, COL11A1, COL1A1, CRACDL, CREM, CSMD1, DRAM1, DYNLT1, EGR3, ERLIN2, FCER1G, GATD3, GUCY2D, GZMH, HACD4, HOXA3, IARS1, IGSF22, IPO7, IRAK3, ITLN1, KCNA1, KLHDC1, LAG3, LCOR, LIF, LPXN, MAB21L2, MREG, MTM1, NETO1, NPC2, OPTC, PCSK6, PFN2, PHGDH, PLEKHO1, RBPMS, RHBDL1, RRM2B, SERPINB1, SERPINF1, TEK, TIGD3, TM6SF1, TNFSF14, UBE2D1, UNC5C, VAMP5, VEGFA, XRCC4, ZSCAN12, ZWINT

Column: 41467_2017_212_MOESM4_ESM.xlsx-Hematlas-Genesets-Unnamed_137
Caption: to compute the associations of each ncRNA with over 6000 gene sets18 (Supplementary Data **3**)  Supplementary Data 3
Genes (64): ABCA5, ADGRG6, ADGRL1, AEN, AMY2B, ANXA5, BACE2, C11orf87, C8orf48, CAMTA2, CCR9, CENPK, CITED4, CLDN7, CNTRL, COL23A1, CSNK1G3, CSNK2A2, CTDSPL, DUSP6, EN1, EPAS1, FAM222A, FCGR2B, FLT1, GCK, GCLC, GSTM1, IL13RA1, KAT6A, KLHL13, LAMTOR1, LIN7A, LRRC37B, LUZP2, MMP28, MXD3, MZF1, NELL1, NME4, OCIAD1, ONECUT3, PADI4, PAICS, PBX3, PDE4DIP, PIR, PNPT1, PROM1, RAB13, RDH11, RHBDF1, RIMBP3, SAMHD1, SELL, SH3GLB1, SKA3, SLC12A2, TBXA2R, TEX15, TFPI, UNC5CL, UTF1, VGF

Column: 41467_2017_212_MOESM4_ESM.xlsx-Hematlas-Genesets-Unnamed_138
Caption: to compute the associations of each ncRNA with over 6000 gene sets18 (Supplementary Data **3**)  Supplementary Data 3
Genes (66): AHSA1, APTX, ASPNAT, ATP5F1B, BTC, CARD16, CD36, CD44, CENPV, CENPW, CHRNA5, CLIC2, CNN1, CNP, CPD, DEPDC1B, DHRS11, DPH3, DTL, EFNA1, EN2, FAM169A, FGR, FLI1, FOXD4L4, FXYD1, GABRE, GCHFR, GSTA4, GUCY2D, H4C5, HABP4, HEMGN, HOXA13, HOXB13, IL9R, JMJD6, KIAA0040, LETM2, LRFN3, LY6S, MPO, NAB1, NBEA, NCALD, NCF4, NCKAP5L, NEK6, OLIG3, PIAS2, PKIB, POU2AF1, SELENBP1, SERPINE1, SLCO1C1, SMC2, STXBP4, TGFBI, TNIK, TOP2A, TOX, TPD52L2, TRPC1, VPREB1, WIPI1, WNT10A

Column: 41467_2017_212_MOESM4_ESM.xlsx-Hematlas-Genesets-Unnamed_139
Caption: to compute the associations of each ncRNA with over 6000 gene sets18 (Supplementary Data **3**)  Supplementary Data 3
Genes (63): ALX3, AQP9, ATP6V0A1, BLVRB, BSG, C1orf210, CDT1, CPE, DNAJB4, EOMES, ERICH5, EVI5, FAM177A1, FAM184A, FARP1, FTH1, GMDS, GNA14, GOLIM4, HYOU1, IGLL1, INSM1, INVS, JUNB, LILRA2, LITAF, LYPD3, MET, MICB, NCOA7, NHLRC3, NOTCH1, NUSAP1, NYNRIN, OLFM1, OLIG2, ORC6, P2RY11, PATJ, PCSK1N, PHYH, PKP3, PLD4, PMAIP1, PPP3CC, PRB3, PTCH1, QPCT, RC3H2, RYR1, SIDT1, SKAP2, SLC25A21, SORL1, SPC25, TCF3, TIMP2, TNFAIP8, TTC7B, TYROBP, UQCRH, UROD, ZKSCAN1

Column: 41467_2017_212_MOESM4_ESM.xlsx-Hematlas-Genesets-Unnamed_140
Caption: to compute the associations of each ncRNA with over 6000 gene sets18 (Supplementary Data **3**)  Supplementary Data 3
Genes (66): ADGRG6, ARPC5L, ATP5PF, AURKB, B4GALT1, BCL11A, BHLHE23, C6orf62, CD300LF, CFP, CHAF1B, CPEB2, CYBB, DENND5A, DGKI, DLX1, DNM1, EMILIN2, EMP1, EPAS1, EPS8, ERG, FGD4, FGFR2, GAB2, GAS7, GDF15, GLIPR1, HTR1A, IDS, IGF2BP3, KBTBD3, KCNC2, KCND3, LEPROTL1, LYZL1, METTL14, MMP1, NAA35, NAAA, NIBAN3, NLK, NPTXR, OLFM2, OTULINL, PABPC4L, PCSK5, PLCG1, POSTN, PRC1, PRR15, PRSS16, RHOBTB1, RPS18, S100A6, SH3BP4, SLC44A4, SNCA, SOCS3, SSBP2, TMEM255A, TNFSF13B, TPCN1, USP13, VEGFC, VPREB3

Column: 41467_2017_212_MOESM4_ESM.xlsx-Hematlas-Genesets-Unnamed_141
Caption: to compute the associations of each ncRNA with over 6000 gene sets18 (Supplementary Data **3**)  Supplementary Data 3
Genes (62): ANPEP, ASPH, ATP2A1, BAHCC1, BDH2, BEX3, BICD1, BTN2A1, CD151, CEP41, CRB3, DDX54, DGKG, DUSP6, EPHA5, FAM81A, FARSA, FOS, GABRE, GCOM1, GMNN, HDGFL2, HLA-F, IDS, IL6ST, KCNJ5, KCNK5, MAF, NABP1, NCF4, NETO2, NKG7, NR2C1, NXF3, OCLN, OIP5, OSM, PPP1R35, PPP2R1B, PRDX4, PRELID2, PRX, PSMB6, RBM14, RHOG, RILP, SCP2, SERPINE1, SLC25A27, SPATS2L, TC2N, TCAF1, TGIF2, TREM1, TRIM54, TRPC1, UBXN6, VSNL1, WDR45, YIF1B, ZBTB32, ZNF525

Column: 41467_2017_212_MOESM4_ESM.xlsx-Hematlas-Genesets-Unnamed_142
Caption: to compute the associations of each ncRNA with over 6000 gene sets18 (Supplementary Data **3**)  Supplementary Data 3
Genes (62): ASB4, ATP5MC3, BIRC2, BMPR2, C9orf40, C9orf72, CATSPER1, CD34, COBLL1, CPT1A, CREB3L1, CREB5, CXCL16, DCP2, DDR1, DHRS13, EGF, EPHA7, FAM20C, FAT1, FJX1, GLUL, GNAI1, GPR18, GTF2E2, HBQ1, HSF4, IFNB1, INO80B, IRS1, KCTD9, LPGAT1, MAGEA1, MMP16, MPZL2, MYCT1, NEK3, NTRK1, NUPR1, OR4K14, P4HB, PCP2, PHC2, PIAS2, PROCR, PTGS1, PTPRC, PTPRU, REC8, SFRP1, SLC15A3, SLC5A3, SORL1, STK26, STK32B, SYS1, TRAT1, TSPAN7, TTC7A, UQCR11, WLS, XCL1

Column: 41467_2017_212_MOESM4_ESM.xlsx-Hematlas-Genesets-Unnamed_143
Caption: to compute the associations of each ncRNA with over 6000 gene sets18 (Supplementary Data **3**)  Supplementary Data 3
Genes (60): AASS, ADGRL2, ARTN, CASP1, CD68, CMTM3, COXFA4L2, CPA3, CRIM1, CTDP1, CTNNAL1, DBNL, DDAH1, DENND2D, EDNRB, EPCAM, ERBB4, FAT3, GNA15, GPT, GPX1, HACD1, HOXA9, IGFBP7, ITGA6, JAM3, KLF10, KY, LBP, LDB2, LTBP3, MAGI1, MGAT4B, MYF5, NAIP, NEK2, NEU2, NPAS2, NTN1, OCIAD1, PF4V1, PLAGL1, PLCB1, POGLUT2, PRDM5, PRSS16, PTPRE, PWWP2A, RAD51, SCNN1G, SDC4, SIRPA, SNX5, STX11, SUCO, SYK, TMEFF2, TMEM45B, TRO, XRN1

Column: 41467_2017_212_MOESM4_ESM.xlsx-Hematlas-Genesets-Unnamed_144
Caption: to compute the associations of each ncRNA with over 6000 gene sets18 (Supplementary Data **3**)  Supplementary Data 3
Genes (62): ACSS2, ADGRL2, ADIPOR1, AKAP13, AKR1C2, ALB, AMOTL2, BANF1, BAZ2B, C22orf42, CDC25C, CFAP276, CNR1, CRIP2, CTSA, DNMT3A, DPYD, EBF3, ESX1, ETV5, FBLN5, GNG7, HAAO, IFIT5, KCNMA1, KIF20A, KIF3A, KIR2DL4, KLF4, LILRA2, LRRC57, MAOB, MCUR1, MEGF9, MMP16, NCALD, NPR3, NTF4, NXPH4, ODF2, OR4B1, PABPC4L, PARP8, PDE4DIP, PLCB4, PLTP, PROCR, PRUNE2, RASGRP2, RET, RGS16, RNF220, SAT1, SCN3B, SELENOW, TMEM200A, TMEM97, TNP1, TRH, TRIM29, TRPM2, UBA1

Column: 41467_2017_212_MOESM4_ESM.xlsx-Hematlas-Genesets-Unnamed_145
Caption: to compute the associations of each ncRNA with over 6000 gene sets18 (Supplementary Data **3**)  Supplementary Data 3
Genes (57): ANXA5, AP1AR, ARFGEF1, ASGR1, BIN2, CARMIL1, CD63, CDK6, CSF1, DHFR, EEF1B2, EPSTI1, EVX1, F11R, FBN2, GNAZ, GTF2B, HHEX, HLA-DQA1, IFI6, IFITM1, KIFC1, MCM5, MECP2, MLF2, MRPL33, MXD1, NDRG4, NIPBL, NKX3-1, NRN1, NXNL2, OLFM1, OTUD7B, PDIA6, PDZD11, PKP3, PLAGL1, PLIN4, PSMD5, PTCH1, RBP1, RHAG, RUNX2, S1PR3, SESTD1, SFT2D2, SLC14A1, SLC25A1, SLC39A14, SRC, TRIM36, USP32, VASN, ZFHX4, ZNF436, ZP3

Column: 41467_2017_212_MOESM4_ESM.xlsx-Hematlas-Genesets-Unnamed_146
Caption: to compute the associations of each ncRNA with over 6000 gene sets18 (Supplementary Data **3**)  Supplementary Data 3
Genes (58): ADIPOR1, ANKRD46, ATCAY, AVPR1B, BNIPL, BTLA, CACNB2, CAVIN4, CDKN1A, CNGA3, CSGALNACT1, CSPG5, DCAF11, DIAPH2, DMXL2, DSE, EREG, EVX2, FBXO11, FFAR3, HOXD12, HPGDS, IGF1R, JCHAIN, KIN, KLK1, LEPROTL1, MAP7, MEGF9, MOV10, MYC, MYLK, NDN, NRG4, NUDT11, NUDT15, PLEC, PMVK, PTGFRN, RARA, RBPMS, RCSD1, RDH10, RIMS3, RRAD, SH3TC1, SIL1, SPAG16, STK17B, TNFRSF10B, TNFSF10, TNS3, TNS4, VWA3B, WDR90, WIPI1, XDH, XK

Column: 41467_2017_212_MOESM4_ESM.xlsx-Hematlas-Genesets-Unnamed_147
Caption: to compute the associations of each ncRNA with over 6000 gene sets18 (Supplementary Data **3**)  Supplementary Data 3
Genes (61): AK3, APCDD1, BAALC, CCDC32, CCKAR, CD28, CD53, CDKN2D, CES4A, CNTFR, COLGALT2, CSRP2, CYSLTR2, DUSP1, ELMO1, ENC1, ENO1, FBN1, FGF20, FGF9, FPR1, GBP3, HSPG2, IFT57, KCTD6, KLF16, LRBA, LYZL4, MCTP1, MEF2C, MRPL12, NAIP, NLRC4, NRBP2, OPHN1, OR52E2, PCBD1, PCYOX1L, PHLDB2, PLIN5, POC1A, PTGR1, PTK2, RGP1, RHD, RNASE4, SELL, SLFN11, SPATA22, SPON2, THBS1, TMEM151B, TMEM200A, TUBB1, UBE2D1, VPREB1, XCL2, ZFPM2, ZMAT3, ZNF266, ZNF780B

Column: 41467_2017_212_MOESM4_ESM.xlsx-Hematlas-Genesets-Unnamed_148
Caption: to compute the associations of each ncRNA with over 6000 gene sets18 (Supplementary Data **3**)  Supplementary Data 3
Genes (58): ALDH1A1, ALDOA, AP1B1, ARHGAP20, ATP11C, C1QTNF4, C3AR1, CALHM2, CD226, CD3D, CORO1A, CORO6, CTBP2, DGCR8, EMX1, FBN2, FITM2, FURIN, H2AC11, HBM, HERC5, HIP1R, HK3, HOXA10, INKA2, IRAG1, JTB, KLHL2, LAPTM4A, LMOD1, LTA4H, MEIS1, MLLT3, MXD3, MYO19, NCF1, NR2E1, NREP, PAQR9, PCCB, PDCD2L, PHOSPHO2, PI4KA, PITX3, PRKAR1B, PRSS16, PYCR1, RCAN1, RGS3, RNF19B, SDHC, SLC39A8, TIE1, TMEM38B, TOX, TRIM22, UPP1, ZNF233

Column: 41467_2017_212_MOESM4_ESM.xlsx-Hematlas-Genesets-Unnamed_149
Caption: to compute the associations of each ncRNA with over 6000 gene sets18 (Supplementary Data **3**)  Supplementary Data 3
Genes (55): AGT, ASIC4, ATP2C1, CCR4, COL12A1, CRIP1, CTNNA1, CXorf38, DSEL, EXOC8, GFOD2, GLIPR1, HACD4, HBEGF, HDAC1, HLA-DMA, HMGCR, ID3, IL1B, ITSN1, KLF2, KNTC1, LDHA, LUC7L3, MATN2, MCM7, MMP12, MPO, NDUFS3, NPPC, NR4A3, OASL, OLFML2A, PARN, PITX1, PRG2, PTK2, PYGL, PYHIN1, RAB3IP, RCN1, RIOK3, RS1, RTN1, RYR3, SASH3, SLC14A1, SLCO3A1, SMTN, SOX18, SP3, SPC25, VCAN, VPREB1, ZNF124

Column: 41467_2017_212_MOESM4_ESM.xlsx-Hematlas-Genesets-Unnamed_150
Caption: to compute the associations of each ncRNA with over 6000 gene sets18 (Supplementary Data **3**)  Supplementary Data 3
Genes (56): ACKR3, ADAMTS3, ADRB3, AHCTF1, ATP2B1, ATPAF2, CEP112, CES4A, CTSH, CYSTM1, DDB2, DIO3, DPEP2, EFCAB7, EIF2A, ELL2, FEV, HIPK2, HOXA5, IL18, LDB2, LMAN2, LSM10, MAN2B1, MAPK8IP2, MCHR2, MMRN1, MSN, MTX1, NAMPT, NECTIN2, NFIA, NLRP1, NPHS1, NXN, ORMDL3, PARD3B, PBOV1, PDCD11, PDE10A, PI4KB, PPP4R4, PTF1A, QPCT, RAB11FIP2, SCPEP1, SERPINE2, SH3BGRL2, SLC39A4, THBS1, TLE6, TMEM45A, VSIG4, YES1, ZNF467, ZNF618

Column: 41467_2017_212_MOESM4_ESM.xlsx-Hematlas-Genesets-Unnamed_151
Caption: to compute the associations of each ncRNA with over 6000 gene sets18 (Supplementary Data **3**)  Supplementary Data 3
Genes (52): ABRAXAS2, ARL6, ARMCX3, ATP2B2, BCAS2, CCR2, CEP162, CHIC1, CIB2, CLEC9A, CTTNBP2NL, CYB561, DNAJC1, EML6, ENO2, ERMAP, FHL2, FLNC, GPM6B, HDAC7, HOXB2, LMLN, LOXHD1, MORF4L2, NAXE, NOTUM, OBSL1, OSBPL5, PELI1, PLXNA1, PPP1CA, PPT1, PSMD6, PTGS1, RAB17, REPS2, RPL10A, SAT2, SDC4, SLC22A3, SLC2A3, SLC38A1, SLC5A10, SSH2, TJP2, TKT, TLE1, TMEM38B, TRIP6, TUBA4A, UROS, ZNF835

Column: 41467_2017_212_MOESM4_ESM.xlsx-Hematlas-Genesets-Unnamed_152
Caption: to compute the associations of each ncRNA with over 6000 gene sets18 (Supplementary Data **3**)  Supplementary Data 3
Genes (52): ABCA13, ADAM18, AP5B1, BAALC, CASP6, CEP44, CIDEB, CLEC4G, COL24A1, CX3CL1, DHX9, DOCK10, ENSA, ERG, FGF3, FITM2, FLRT2, FOXD2, GPM6A, IL13RA1, IL17RA, KCNQ5, KIAA1191, LFNG, LNPEP, MBNL1, MMP8, MTSS2, NCAPD3, NLRP6, OAZ2, P2RY2, PAWR, PCGF5, PDZK1IP1, PFKFB3, PFKM, PGD, PKD2, PLEK, PRSS50, RAB19, SHARPIN, SLC39A11, SP3, SRI, TANK, TFPI, TMEM158, TSR3, TUBA3C, VIPR1

Column: 41467_2017_212_MOESM4_ESM.xlsx-Hematlas-Genesets-Unnamed_153
Caption: to compute the associations of each ncRNA with over 6000 gene sets18 (Supplementary Data **3**)  Supplementary Data 3
Genes (54): AK2, ANKRD28, ANKRD9, AREG, BTLA, CCDC88A, CDKN1A, CFAP251, CISD1, COL5A1, CXXC4, CYFIP1, DDIT3, DLK2, DNM1L, DYNLT3, EPB41, ERICH5, ERLIN2, EXOG, FGF5, FLT1, FOXM1, FRMD4B, GULP1, IGHMBP2, ITPKB, MSL1, MYBPC3, NAAA, NAGS, NEK2, NKX2-6, NPR2, NTRK1, PARD6A, PCP4, PHF3, PIDD1, PRKCA, PTPRE, RAB38, RARRES1, RPS6KA6, SFXN5, SGMS2, SLC36A1, SP110, SYTL4, TARBP1, TGFBI, TNFSF4, WLS, ZNF529

Column: 41467_2017_212_MOESM4_ESM.xlsx-Hematlas-Genesets-Unnamed_154
Caption: to compute the associations of each ncRNA with over 6000 gene sets18 (Supplementary Data **3**)  Supplementary Data 3
Genes (55): ABHD5, ANKRD17, APRT, ARHGEF10L, ARMC7, ATP6V0C, BACC1, BIRC5, BRCA1, CAPN2, CBLN4, CD34, CHAF1B, CHRNA3, CISD2, CSF3R, CYB561, CYBB, CYP19A1, DNAJB2, EFNA1, ERRFI1, EXOC3L2, FGF8, FLT3, FZD6, GPR88, H1-4, HECA, IQSEC3, LRRC40, MEIS1, MUC1, MYB, MYOG, NKX2-5, PIGF, PLPP5, PSMB9, RCN3, RNF130, RNF2, RNF32, SDHAF1, SH2D3C, SMAD7, SPRYD7, TAF1B, TCEAL9, TTC7B, UBE2T, UBE2V2, UNG, XPR1, ZNF609

Column: 41467_2017_212_MOESM4_ESM.xlsx-Hematlas-Genesets-Unnamed_155
Caption: to compute the associations of each ncRNA with over 6000 gene sets18 (Supplementary Data **3**)  Supplementary Data 3
Genes (51): ABHD3, ADGRG6, APBB1, APOBEC3C, BCL11A, BNC1, CD34, CEACAM6, CGGBP1, CLCN3, CPA3, CSF1R, CYP27A1, DYDC1, EPHB3, FGF9, FMN2, FZD10, GBP4, GKAP1, GMNN, GUCY1A1, IFI35, IGLL1, KIF20A, LRSAM1, LYVE1, MAL, MGLL, MYCT1, NKX2-3, NLRP3, NPPB, PANX2, PF4, PICALM, PLA2G2D, PLA2G4A, PLAAT2, PLPP5, PPP4R1, RAB32, RGS7BP, SIPA1L2, SMAP1, SPACA6, STK17B, TBC1D4, TSPAN4, UTRN, XRCC2

Column: 41467_2017_212_MOESM4_ESM.xlsx-Hematlas-Genesets-Unnamed_156
Caption: to compute the associations of each ncRNA with over 6000 gene sets18 (Supplementary Data **3**)  Supplementary Data 3
Genes (53): ANXA4, BCAT1, BCKDHA, BLNK, C6orf89, CCT5, CD44, CRHBP, CYP2S1, DCUN1D1, DRC8, DUSP3, ESAM, FADS2, FCER1G, FGFR3, FNDC1, FOXA3, GNAI1, GPR35, H2AC15, H3C7, H4C2, HAND2, HNRNPAB, IL17RE, INSIG1, LHFPL6, LSM2, MMP28, MRPS24, MYO1E, NEO1, NEUROG3, NKX2-1, OXLD1, PBK, PCBD1, PDIA5, PLCG2, PLXNA2, PNMT, PRR23C, RNASE4, SCO2, SIRPA, SKI, SPIRE1, SYF2, TMLHE, TSPAN4, WNT10B, ZNF652

Column: 41467_2017_212_MOESM4_ESM.xlsx-Hematlas-Genesets-Unnamed_157
Caption: to compute the associations of each ncRNA with over 6000 gene sets18 (Supplementary Data **3**)  Supplementary Data 3
Genes (52): ARMCX3, ASCC3, CARD19, CCNE2, CD40LG, CTAG2, CYP46A1, CYSLTR1, DRAM2, EDN3, EGR3, EN2, ETS2, FLI1, FOXN3, GATAD2B, GGT7, HOXA2, HOXA5, HSD17B2, IL6R, KCNH3, LRPAP1, LUC7L, MAP7, MFAP3L, NBAS, NFE2, NGFR, NINJ1, NKX1-2, NPC2, OAS1, PLEK, PLK4, PREX2, RNF43, RTN1, SACS, SAMD3, SERPINE1, SLC35D1, SLC35G2, SP140, SPAG1, TESMIN, TFRC, THY1, TLN1, TNS3, TRAPPC5, ZNF766

Column: 41467_2017_212_MOESM4_ESM.xlsx-Hematlas-Genesets-Unnamed_158
Caption: to compute the associations of each ncRNA with over 6000 gene sets18 (Supplementary Data **3**)  Supplementary Data 3
Genes (52): ARMCX2, ART4, ATP5ME, AURKA, CNRIP1, CSTF2T, CYP2A7, DYNLT3, EMILIN1, EMP1, ERMN, FBH1, FLRT2, FOXD4L1, FRMD3, GH2, GLIPR2, GLRA1, GUCY1A1, HADH, HBD, INSIG1, ITPR3, LAMP2, LAP3, MPDZ, NAAA, NETO2, NEXN, NKAIN4, NR2E3, NRXN3, NTN4, PABPC4, PAX3, PLAU, PLIN3, PLS3, PPARG, PPP2CB, RPGRIP1, RPP14, SIGLEC7, SLC18A2, SLC6A9, TEDC1, TIMP2, TMEM144, TPSAB1, UBE2B, ZBTB17, ZIC1

Column: 41467_2017_212_MOESM4_ESM.xlsx-Hematlas-Genesets-Unnamed_159
Caption: to compute the associations of each ncRNA with over 6000 gene sets18 (Supplementary Data **3**)  Supplementary Data 3
Genes (51): ABR, ADAM17, ADH5, AMY2B, APOBEC1, ASRGL1, CD300A, CD74, CDX2, CENPE, CITED2, CTF1, CTSL, CYTH1, DIO2, EGF, ERO1B, FLT1, FRMD4B, H3C8, HACL2, IPO11, MAF1, MEF2C, MRPL41, NCF2, NGFR, NSUN7, PDZD2, PLAUR, PLXNA2, PNMA6A, POGLUT1, RAB13, RMP64, RPAIN, S1PR3, SELENOP, SERPINB3, SLC7A6, SMTNL2, SORL1, SUCO, SURF4, TAS2R4, TGFBR3, TLE3, TMEM216, TNS3, XPNPEP1, ZNF451

Column: 41467_2017_212_MOESM4_ESM.xlsx-Hematlas-Genesets-Unnamed_160
Caption: to compute the associations of each ncRNA with over 6000 gene sets18 (Supplementary Data **3**)  Supplementary Data 3
Genes (50): ALPK1, ALPP, AMY2B, BMP6, CARS1, CASP2, CRISPLD1, CTTNBP2, DNAJC22, DNMT3B, DUSP2, EPOR, FAM181A, FLT3, FST, GAS7, GFAP, GIMAP5, HNF1B, LDB3, LRRC71, MAN1B1, MAP1A, MICAL3, MPPE1, MRC1, MTCL2, NFIX, NR4A2, NRBF2, NT5M, PITPNB, PLCB1, PLXNA3, POU3F4, PRAM1, PTPN21, RNF144B, SDHD, SEZ6L2, SGK1, SMURF2, SRSF3, STRIP2, TFEC, TM6SF1, TMCC3, TSNAXIP1, VAX1, ZBED3

Column: 41467_2017_212_MOESM4_ESM.xlsx-Hematlas-Genesets-Unnamed_161
Caption: to compute the associations of each ncRNA with over 6000 gene sets18 (Supplementary Data **3**)  Supplementary Data 3
Genes (52): ARPC5, ARX, BRI3, BST2, CD47, CDK16, CFAP91, CHAF1A, CHORDC1, CMTM1, CPS1, CST3, CYTL1, DAAM1, DCAF1, DOP1B, DPY19L3, ETFB, FGFR1, FLT4, FXYD6, GCSH, GUCY1A1, IFT54, JHY, KCNK2, KLHDC8B, LAT2, LYZ, MAP3K12, MCM10, NEUROG2, NPM2, PLAGL1, PLCB1, PODXL, RANBP2, RPL6, RPS6KA2, RXRG, SDC1, SERAC1, SNN, STIM1, SUB1, TBC1D8B, TCERG1, TNP2, TRIR, UPB1, VNN1, YBX3

Column: 41467_2017_212_MOESM4_ESM.xlsx-Hematlas-Genesets-Unnamed_162
Caption: to compute the associations of each ncRNA with over 6000 gene sets18 (Supplementary Data **3**)  Supplementary Data 3
Genes (49): AKAP19, ALKBH2, ANK3, BAG1, BCAM, CCNY, CHST8, CLTRN, DBN1, DLX6, FAM3C, FKBP1B, FKBP5, FOXA1, FOXF1, FZD3, GSDMD, GUCY1A1, ICA1, LAMTOR2, LGALS9, LIMA1, LRTOMT, MANSC1, MTRR, MTX1, MXD1, NEUROG1, NT5E, NUMB, PPID, PTPN13, RAP1B, RASGRP1, RBPMS, RNF13, SELENOM, SIGLEC5, SLC25A42, SLC38A10, SNTA1, SNTB1, SPTA1, SYNE1, TFPI, TGIF1, TRAF3, TST, VRK2

Column: 41467_2017_212_MOESM4_ESM.xlsx-Hematlas-Genesets-Unnamed_163
Caption: to compute the associations of each ncRNA with over 6000 gene sets18 (Supplementary Data **3**)  Supplementary Data 3
Genes (46): ACSM3, AFF3, ANKRD34C, APOBEC3F, ATL1, ATP6V0B, BHLHE22, BMP8A, CCDC136, CCM2, CEP68, CRIP1, DCBLD1, DMKN, DYNLT5, EIF4E3, EVI5, FEV, FOXA2, GABBR2, GABPB2, HLA-DPB1, IL2RB, IMPA2, LGALS1, METTL5, MYO7B, NEUROD2, PDE8A, PELI3, PPOX, PPP1R7, PPP2R2A, PTH2, SCARB1, SELP, SLC2A4, SNX10, SNX21, SPON1, STON2, SUSD4, TTK, UBR5, VDR, ZNF83

Column: 41467_2017_212_MOESM4_ESM.xlsx-Hematlas-Genesets-Unnamed_164
Caption: to compute the associations of each ncRNA with over 6000 gene sets18 (Supplementary Data **3**)  Supplementary Data 3
Genes (49): AGRN, ARHGAP32, ATOX1, C5AR1, CAPN3, CCDC30, CCND2, CCR2, CDC50B, CKS1B, DCBLD2, DDX60L, FANCL, FOXB2, GABARAPL1, GABRQ, GCM1, GDA, GSX2, HDAC9, HEATR1, HSH2D, ICOSLG, ITPKA, KBTBD12, KIF11, MAD2L1, MAGED2, MAT2B, NCS1, NT5C3A, OR5M3, POLR2G, PPP2R2A, PRMT2, PSMA2, R3HDM4, RAB27A, RAD51D, SERPINF1, SLC3A2, SPO11, SPRR2B, SSPN, ST18, TBR1, UNG, VIPR2, ZBTB24

Column: 41467_2017_212_MOESM4_ESM.xlsx-Hematlas-Genesets-Unnamed_165
Caption: to compute the associations of each ncRNA with over 6000 gene sets18 (Supplementary Data **3**)  Supplementary Data 3
Genes (49): ADCY4, ANGPT2, BASP1, BST2, C12orf76, C1orf53, C6orf62, CBLN1, CCDC138, CTSZ, DCXR, DPP4, FKBP9, FOXC1, HK2, HOXA2, IER3, IFI44L, JAG2, KCNQ5, KLF8, LAMC1, LAPTM4B, LGALS2, LRBA, MCM4, NAGS, NKAIN2, NMT1, NNMT, OBSL1, OR1G1, PFDN5, PIH1D1, PPM1H, PPP2R5A, PRKCH, RNPEPL1, RPS12, RUNX2, SERPINH1, SIRPB1, SRD5A1, TCF15, TYMS, UBE2N, VCP, ZNF654, ZNF91

Column: 41467_2017_212_MOESM4_ESM.xlsx-Hematlas-Genesets-Unnamed_166
Caption: to compute the associations of each ncRNA with over 6000 gene sets18 (Supplementary Data **3**)  Supplementary Data 3
Genes (48): ABCG2, AKR1C3, ALDH3B1, ANXA3, ARMCX2, ASAP1, BCAS2, C19orf33, CD59, COL4A3, DDX60, DENND2B, DIDO1, DOK2, FAM89A, FOXC2, GAL, HLA-C, HNRNPU, LAT2, MCM5, MKX, MYO5B, MYO6, MYOF, NAALAD2, NEO1, NLGN3, NPR3, OGFRL1, P2RX7, PAQR5, PCDHA13, PDGFRB, PLEKHA5, POGK, PPP3R1, PRDM16, PRTN3, RPS5, SEMA3E, SFMBT2, SLC36A4, SMTN, TIMP1, TUBA4A, U2AF2, VEZT

Column: 41467_2017_212_MOESM4_ESM.xlsx-Hematlas-Genesets-Unnamed_167
Caption: to compute the associations of each ncRNA with over 6000 gene sets18 (Supplementary Data **3**)  Supplementary Data 3
Genes (52): ADK, ANXA4, AOC3, ATP6V0A1, BZW1, C6orf141, CAVIN1, CD33, CLEC4E, CPE, DDIT4L, DDX25, DLX2, DPY19L1, EFNB2, ELF1, FAM111A, FAR2, FGL2, FOXD1, FOXJ1, FPR3, FUT4, GAGE1, GALNT13, GNA13, IRF7, LRP2, MCM6, MYL2, OTULINL, PLEKHO1, PLP2, PPAT, PPP4R2, PROSER2, PTN, RPP40, SF1, SGIP1, SHROOM3, SLC25A5, SNAP23, SPAG5, STUB1, SYNJ1, TCF7L2, TFEC, TGM5, ZNF233, ZNF436, ZNF652

Column: 41467_2017_212_MOESM4_ESM.xlsx-Hematlas-Genesets-Unnamed_168
Caption: to compute the associations of each ncRNA with over 6000 gene sets18 (Supplementary Data **3**)  Supplementary Data 3
Genes (50): ADA, ALDH1L2, ARHGEF1, ASRGL1, ATP1B1, CLEC5A, CNN2, DAAM2, DGKH, EIF2B4, EIF4EBP1, FOXD4, FOXJ1, GATM, GCHFR, GPR26, GSTK1, HIBCH, HPGDS, IL7, KHDRBS3, LARGE1, LCE5A, LIMS1, LTF, MAGED1, MAP6, MIS12, MPEG1, MT1X, NCAPD2, NIBAN2, NME1, NOL3, OCRL, PEAR1, PPWD1, REL, SH3PXD2A, SLC13A4, SLC4A1, SNRPE, STRADB, TDRD7, TGFB3, TMEM26, TRIM7, TTC14, UFM1, XKR8

Column: 41467_2017_212_MOESM4_ESM.xlsx-Hematlas-Genesets-Unnamed_169
Caption: to compute the associations of each ncRNA with over 6000 gene sets18 (Supplementary Data **3**)  Supplementary Data 3
Genes (48): ADAMTS1, ADHFE1, ADSS1, AP3B1, ARHGEF7, ATF3, ATP6V1B2, AVP, BTG4, CAT, COL2A1, DLL3, E2F5, EIF3I, FBL, FCER1G, FGFBP2, FOXE1, GCNT7, GDF3, GNS, GPR12, H3C2, LRP10, MMAA, MMP28, NASP, NR3C2, NTRK2, OPRL1, PHF5A, PRPF18, PRR15, PRR16, PTK7, RAPGEF3, S100A10, SAV1, SLC37A3, SLC43A3, TC2N, TECPR1, TFF2, TIMP1, TLE2, TNFRSF21, VDAC1, WHAMM

Column: 41467_2017_212_MOESM4_ESM.xlsx-Hematlas-Genesets-Unnamed_170
Caption: to compute the associations of each ncRNA with over 6000 gene sets18 (Supplementary Data **3**)  Supplementary Data 3
Genes (46): ADAM32, ALX3, ATG2A, CALCA, CCDC28B, CCR9, CTSC, DLX4, DMD, DMPK, FAM171B, FLNA, GNA14, GNAI1, HS3ST4, IL1RAP, LDHB, LOC391322, LRCH2, LRP8, LRRC8C, MCM2, MFSD1, MITF, MKNK2, MMP14, MPP2, MTDH, NOL4, NUP98, PARM1, PDE4A, PLS1, RIGI, SAMHD1, SERF1B, SERPINB2, SLC30A1, SMYD3, SPINDOC, THNSL2, TMEM106B, TRDN, TRIM38, USP44, UST

Column: 41467_2017_212_MOESM4_ESM.xlsx-Hematlas-Genesets-Unnamed_171
Caption: to compute the associations of each ncRNA with over 6000 gene sets18 (Supplementary Data **3**)  Supplementary Data 3
Genes (50): ABCB4, ABCB7, AGPAT2, AGTR1, AKAP17A, AP3M1, BCAS2, CARD9, CCK, CCL27, CCNJL, CHRNA6, CRTAC1, CSTA, CTSA, DAB2IP, DMWD, DSEL, DSG2, FGR, FOXB1, FOXF2, GFRA1, GHR, GRAP2, HMX3, IFNAR2, IGSF6, MNX1, MRPL57, PDIA5, PIK3R5, PUM2, RNASEH2A, RPL31, RSRP1, SLC2A10, SMARCD3, SOX4, SPOPL, SRGAP3, SRSF3, SSR3, SYT12, THY1, TLX1, WDR24, ZKSCAN7, ZNF713, ZW10

Column: 41467_2017_212_MOESM4_ESM.xlsx-Hematlas-Genesets-Unnamed_172
Caption: to compute the associations of each ncRNA with over 6000 gene sets18 (Supplementary Data **3**)  Supplementary Data 3
Genes (47): CD9, CHRM3, CNIH3, COL24A1, CRISPLD1, CUL4A, DAB2, DEDD, DMXL2, DOK4, DYNC1LI2, EPOR, EVI5, FCGR2A, FNDC11, FOXL2, GFRA2, H2BC21, HACD1, IL2, INPP5J, KYNU, LIMK2, MAST4, MCHR2, MMP28, MPPE1, MRPL12, NAA16, NEBL, NETO2, NTN4, PAM, PDE4D, PELI3, PTGER4, RAB37, SERTM1, SIGIRR, SPINK2, SUV39H2, TCOF1, TINAGL1, TMC2, TMEM127, WDR26, ZNF354A

Column: 41467_2017_212_MOESM4_ESM.xlsx-Hematlas-Genesets-Unnamed_173
Caption: to compute the associations of each ncRNA with over 6000 gene sets18 (Supplementary Data **3**)  Supplementary Data 3
Genes (47): ABCC1, ATF7IP2, BCAS4, CD14, COL4A5, COL6A2, COLGALT2, CPNE7, DEGS1, DNM1, EMX1, ERCC2, ERG, EXTL2, FCGR2C, FGFR2, FGL1, FOXP2, GNG11, GRM7, HADH, HBA1, HDC, HOXB4, HSCB, IFI6, MERTK, MRPL17, NLRP3, PGCKA1, PKD2, PKIA, PLSCR4, PNP, PTGR2, RABGAP1L, RUVBL1, SPP1, STEAP4, TFPI, TGFB1, TJP1, TMEM109, TMEM9, TTC14, TXNRD1, ZNF121

Column: 41467_2017_212_MOESM4_ESM.xlsx-Hematlas-Genesets-Unnamed_174
Caption: to compute the associations of each ncRNA with over 6000 gene sets18 (Supplementary Data **3**)  Supplementary Data 3
Genes (45): AKR7A2, ATP1B3, BACH2, DOCK1, ECE2, EFHC2, ERC1, FOXQ1, GNAL, GNGT2, GPAT2, H2AJ, HMX3, HSPE1, HYCC2, IL27, IMPDH1, KCNH7, KLRG1, LAPTM4B, LILRA3, MEOX1, MMRN2, MRPL18, NFIB, P3H3, PFN2, PNLIPRP3, PSAP, RAB38, RAD9B, RO60, ROBO1, SAXO6, SMPDL3B, SPSB4, STAP2, TBC1D24, TMTC4, TRIM58, TSPAN15, UBE2E2, VBP1, WT1, ZNF528

Column: 41467_2017_212_MOESM4_ESM.xlsx-Hematlas-Genesets-Unnamed_175
Caption: to compute the associations of each ncRNA with over 6000 gene sets18 (Supplementary Data **3**)  Supplementary Data 3
Genes (47): ABCB1, ACAD8, ADAM8, ASB11, CD163, CFAP276, CIDEA, CREG1, DDAH2, DHCR7, DNAAF11, DOCK7, EEF2, FRAS1, GFOD1, GPC4, GPR87, HERPUD2, IFI35, IQGAP2, ITGA11, KCNT2, LYSMD1, MAT2A, MDH1B, MED12L, METTL21A, MRPL36, NFE2, NRBF2, NXT1, PABPC1, PDE2A, PDGFRB, PEBP1, PRKCD, RALB, RBP1, RSU1, S100A11, STING1, SYDE1, SYT11, TCEAL1, TMEM129, WNT10B, ZNRD2

Column: 41467_2017_212_MOESM4_ESM.xlsx-Hematlas-Genesets-Unnamed_176
Caption: to compute the associations of each ncRNA with over 6000 gene sets18 (Supplementary Data **3**)  Supplementary Data 3
Genes (44): ACYP1, ANTXR2, ATP2A3, CD1E, CD4, DEFB128, DNAJB14, DOK7, DTYMK, EAF2, EFNA1, FPGS, FRZB, GALNT7, GAST, GPM6B, GPR85, GRPEL2, IGSF3, IRX4, ISG15, KBTBD8, LRRTM2, MCAM, MCF2, MOBP, MRPL49, NOXO1, PPIF, PTHLH, RANBP2, RANBP6, REEP5, S100A8, SAMSN1, SCRIB, SLA2, SULT1A1, SWAP70, TBC1D4, TMEM50B, TNFAIP2, TNFRSF9, TRIM65

Column: 41467_2017_212_MOESM4_ESM.xlsx-Hematlas-Genesets-Unnamed_177
Caption: to compute the associations of each ncRNA with over 6000 gene sets18 (Supplementary Data **3**)  Supplementary Data 3
Genes (47): ADGRG6, BET1, CD8A, CNTNAP1, DNPH1, DUOXA1, DYNC2LI1, DYNLT5, EGR3, FAM174A, FZD1, GPM6A, GUCY1A1, HSPA1A, IGLL5, INF2, ITGB2, JMJD7-PLA2G4B, KIF27, KLHDC3, LY9, MAGEB2, MARVELD2, MATN4, MRPL50, NBEA, NCK2, NPR3, PABPC4L, PCDHA7, PCMTD2, PDE9A, PRDX1, PRR15, PTGS1, RANBP9, RCAN2, SAT1, SLC35F3, SOX8, SPTLC3, SRD5A3, SRRM3, STK32C, TBL3, TTF2, VKORC1
